Gene lists read by software from the paper's tables and supplementary files (Rummagene). Names were converted to human gene symbols, whatever the organism studied; row order is not kept.

Genes (5): ID3, AGTR2, ID4, ID2, ID1
Column: 41039_2016_Article_34.nxml--Videos
Caption: by the length of the video (Guo et al. 2014). As shown in Table **5**  Comparison between two different formats of videos. Mean total viewing time for each video is reported as the percentage of total video length, for meaningful comparison between videos of different lengthsAT1ID1AT2ID2AT3ID3AT4ID4

Paper: PMC6302917
